Paper: PMC6189207
Gene lists read by software from the paper's tables and supplementary files (Rummagene). Names were converted to human gene symbols, whatever the organism studied; row order is not kept.

Column: 41416_2018_277_MOESM2_ESM.docx-0-Gene
Caption: DMRs with a difference in methylation beta value greater than the absolute value of 0.**2**  Supplemental Table 2
Genes (38): FILIP1L, MPL, RPEL1, USP2, NHERF4, ALPK2, SMIM23, KLB, APLP2, RGMB, PARP11, SRGAP3, STT3B, RORA, ZNF385A, EXOC2, SERPINF2, ATG7, DIXDC1, NR2F2, NTNG1, NAV1, DUSP15, OTX1, GNLY, KIRREL3, RFC3, ARID3A, KRTAP3-1, NUMA1, PRICKLE1, CASP8, CSRNP1, FEZ1, CMSS1, APBB1IP, USP18, JAKMIP2
